Paper: PMC9697126
Gene lists read by software from the paper's tables and supplementary files (Rummagene). Names were converted to human gene symbols, whatever the organism studied; row order is not kept.

Column: v1.xml-Table_3-Kinase
Genes (6): RET FLT1 FGFR2 FLT4 FGFR1 KDR

Column: v1.xml-Table_3-Kinase_1
Genes (7): NTRK1 KIT NTRK3 FGFR4 CSF1R FGFR3 ABL1
